Paper: PMC13644537
Source: Rummagene, which extracts columns of genes from supplementary tables. Genes are given as human symbols even where the study used another organism, and not in the table's order.

Column: v1.xml-TABLE_3-HGCN_symbol
Genes (39): CLK3 PRKCI EXOC4 RAB1A SLK NLK IKBKE S100A6 PRKD2 NRBP1 OXSR1 CSNK2A2 SNX1 CALCOCO2 RAB9A MTMR3 CLK1 UBALD1 CSNK1A1 VPS39 RBM18 NEK6 RNF41 TMEM167A RAB24 ULK3 VPS4A BNIP3L VTI1A GRK5 RMDN1 CSNK1G2 MAP3K14 STK35 MAP1LC3B2 PRKAB1 TAOK3 EIF2AK2 RRAGD

Column: v1.xml-TABLE_4-Gene_name; NIHMS2133995-supplement-Suppl_Table_1_xlsx.xlsx-TFEA-Gene
Genes (20): S100A6 NEK6 VTI1A CLK3 GRK5 RNF41 MAP1LC3B2 NRBP1 IKBKE PRKD2 TMEM167A RAB24 RBM18 VPS4A STK35 UBALD1 CSNK1A1 TAOK3 CLK1 NLK

Column: v1.xml-TABLE_5-Gene_name
Genes (20): TOR2A LDHC TMEM41B ZGRF1 INPP4A MROH5 PPP4R3C UFM1 UGT1A8 MOCS3 CARMIL2 UGT1A5 HEATR9 ARMC10 SEMA4B DDX42 UBTD2 DENND5B AGAP6 UGT1A3

Column: NIHMS2133995-supplement-Suppl_Table_1_xlsx.xlsx-Input_Output-symbol
Genes (346): TTK TMEM167A SQSTM1 SNX8 PRKAB2 USP13 GAK ACVR1B ULK1 SNX17 CLK2 RIOK1 SEMA4B SRC SNX4 ATG7 RASSF2 EIF2AK3 PRKD2 SNX2 BOK SNX22 RNF169 ELAPOR1 ATG9A GRK5 WDR26 FBXO16 MAPK9 RHEB MAST2 UBQLN1 PRKCI TBK1 SH3KBP1 TLK1 ITFG2 DAP CCDC80 UBE2H RBM18 GLUD2 ATG14 STK36 UGT1A5 UBTD2 PLEKHO2 MTOR TP53RK TAOK1 AP1G1 WDR45 RAB12 DHRSX SRPX ATG101 MAP1LC3B TP53INP2 BID WDR37 DGKQ RPTOR VPS13C RIOK3 RNF214 WIPI1 RUNDC1 ABL2 GRK6 MAP3K14 KCMF1 UVRAG UGT1A3 RAB6A MTMR14 PSMC1 RAB1A PIK3R4 ATG10 PSMC2 ARMC10 CSNK2A2 DYNLL2 OXSR1 TLK2 RPS6KL1 NRBP1 UBE2V1 MOCS3 PIK3CD SNX21 TBC1D25 ULK2 SHMT2 ZFYVE1 RAB3B WDR89 RASA4B NSFL1C FHIP2A PIK3CA STX12 S100A6 CLK1 TRIM21 MAP1LC3C ATG12 ARHGEF37 TRIM65 AKT3 RRAGC RPS6KB1 ULK3 SRPK1 ERN1 RMDN1 WIPI2 UGT2B7 RAF1 NEK7 ATG5 TMEM208 RFFL SHMT1 CSNK1A1 HEATR9 STX17 ATG16L2 BCL2L1 RGS19 CDK8 FAF1 MARK2 TECPR1 GULP1 MROH5 INPP4A VCP CHMP4A UBALD2 ATG4C SESN2 CASP3 NAE1 COMMD2 NUAK1 SESN1 TOR2A MAPK1 ITGB1BP1 AKT2 MAPK10 CHMP6 RRAGD RAB8A MTERF3 ATG4A MAP2K2 BNIP3 RRAGB NDC80 CARMIL2 SPATS2 SH3GLB1 ATG4B PSMD3 TRIM5 MTMR6 LDHC PRKAG1 UBAP1 PIK3C3 RAB33A CALCOCO2 RAB10 DMBX1 ELOB STAM2 AMN1 IKBKE EIF2AK2 TBC1D14 CSNK2A3 BECN1 ATG2A PRKACB PRKAA2 ETNK1 PRKAG3 ATG4D AURKA UGT1A9 VPS4B DCLK3 PPP4R3C RAB1B AKT1 TRIM25 PIK3CB ILRUN PDIK1L ARHGAP12 CSNK1G2 RWDD4 FAM171B VPS4A DAB2IP PRKD3 RRAGA PACS2 DDX42 SLK GRK3 TNK1 TTC14 RAB35 FAM43A MAPK3 RBX1 AMBRA1 PRKAA1 DRAM2 MED6 GABARAPL2 RNF41 FBXO36 FBXO32 DEPTOR CHMP7 FAM234A FBXW7 ARL14EP HERPUD2 ATM UBA7 DENND5B UFL1 ATG3 TSC1 STK11 LRTOMT IER5L ABL1 PSMC3 KIAA1143 RAB24 PRKAB1 SEC62 TRAF6 RAB7A TAOK3 MLST8 EXOC4 SH3GL1 VMP1 CAMKK1 PRAMEF26 CDK11B DYNLL1 FNBP1L NBR1 NLK MYO1C MAP2K1 NRBP2 RNF166 FHIP2B SHF GABARAP ARFGEF1 CSNK1G3 RAB9B UBQLN4 SNX1 TRAPPC2L RTKN2 VPS39 RUBCN WDR45B VPS13A USP33 UBA6 CLK3 CLK4 USP14 CHMP3 UBA3 SUPT20H AGAP6 IGF1R NRBF2 DPH7 RPS6KB2 VTI1A RAB9A MAP1LC3A GABARAPL1 RAB5A SEC13 BCL2 ATG16L1 BECN2 MAP1LC3B2 FBXO8 TRANK1 WDR54 BAG6 PRKCQ MINK1 STK35 EMC6 UBALD1 ATG13 PRKACA RANGAP1 PIK3C2B VPS18 NPAT RB1CC1 PXK EIF2S1 TSC2 MAPK15 TRIM73 UGT1A8 ATG9B TAOK2 PTEN UFM1 TMEM64 BNIP3L CDK5 TMEM41B UBE2D3 ZGRF1 MTMR3 NEK6 PLEKHA1 FOXO1 EIF2AK4 TNK2 ATG2B MYO3B OTUD7B CDK19 DCLK2

Column: NIHMS2133995-supplement-Suppl_Table_2_xlsx.xlsx-Sheet1-Unnamed_13
Genes (40): TMEM167A UFM1 PRKD2 DDX42 S100A6 LDHC RBM18 INPP4A NLK TOR2A UBALD1 CLK3 UGT1A5 ARMC10 UGT1A8 GRK5 PPP4R3C NEK6 MROH5 HEATR9 MAP1LC3B2 DENND5B IKBKE VTI1A VPS4A NRBP1 RNF41 MOCS3 ZGRF1 SEMA4B UBTD2 CARMIL2 CLK1 TAOK3 STK35 AGAP6 UGT1A3 CSNK1A1 TMEM41B RAB24
